Source: Rummagene, which extracts columns of genes from supplementary tables. Genes are given as human symbols even where the study used another organism, and not in the table's order.

Genes (5): LRP4 DPYSL5 AQP4 GFAP MOG
Column: v1.xml-Table_1-Antibody_Antibody_target

Paper: PMC10329253
